Paper: PMC7247852
Gene lists read by software from the paper's tables and supplementary files (Rummagene). Names were converted to human gene symbols, whatever the organism studied; row order is not kept.

Column: Data_Sheet_1.docx-1-Symbol
Caption: lung pathology were assigned on a 0–3 scale, based on criteria described in the **Supplementary Table 1**  Click here for additional data file
Genes (60): ABCA1 ALOX5AP ANGPT1 AURKB BCCIP CCL19 CCL5 CCR5 CCRL2 CD14 CD40 CD74 CD80 CD93 CERT1 CMKLR1 CX3CL1 CXCL1 CXCL8 DBN1 GLRA2 GLRX ICOS IL10RA IL18R1 IL6ST ITGA5 ITGAX ITPKA KL KNG1 LILRB4 LIN7C LTF MED6 MIF NDUFS6 NOS3 NTRK2 OPRM1 PEAR1 PGAP3 PLAUR PLG PPM1B PRKCB PSMB6 PTGDS PTGER2 PTGER4 S100A8 SYK TGM2 TP63 TREM2 TRIM31 TRIM32 TYROBP WNT1 WNT7B

Column: fimmu-11-00581.nxml--Symbol
Caption: death, while signaling pathways of several kinases and CREB were activated (Figure 6B and **Table 3**)  List of RvD1 regulated genesALOX5APAURKBBCCIPCCL19CCL5CCR5CCRL2CD14CD40CD74CD80CD93CMKLR1CX3CL1CXCL1CXCL8IL10RAIL6STITGA5MIFNOS3OPRM1PTGDSPTGER2PTGER4S100A8TGM2TP63WNT1
Genes (29): ALOX5AP AURKB BCCIP CCL19 CCL5 CCR5 CCRL2 CD14 CD40 CD74 CD80 CD93 CMKLR1 CX3CL1 CXCL1 CXCL8 IL10RA IL6ST ITGA5 MIF NOS3 OPRM1 PTGDS PTGER2 PTGER4 S100A8 TGM2 TP63 WNT1
